Paper: PMC4414175
Gene lists read by software from the paper's tables and supplementary files (Rummagene). Names were converted to human gene symbols, whatever the organism studied; row order is not kept.

Column: oncotarget-06-4097.nxml--Unnamed_0
Caption: that eight genes belonging to the pathway were significantly associated with RCC risk (Table **2**)  VEGAS gene-based test results of the antigen processing and presentation pathway and gene expression comparison between paired RCC and adjacent normal tissuesGeneHLA-DQA1CTSL1HLA-DRB1HLA-DQB1PDIA3PSME3HLA-FCREB1
Genes (8): CREB1, CTSL, HLA-DQA1, HLA-DQB1, HLA-DRB1, HLA-F, PDIA3, PSME3
